Source: Rummagene, which extracts columns of genes from supplementary tables. Genes are given as human symbols even where the study used another organism, and not in the table's order.

Genes (26): ATP5PF, BBS9, C12orf57, C2, C3, C4A, C5, C6, C7, C9, CKLF, F10, F11, F12, F2, F3, F5, F7, F8, F9, NUCLEOLIN, PLAC8, POLR3G, POLR3H, SUPT20H, TBL1XR1
Column: ANIE-65-e24043-s002.docx-8-Unnamed_0

Paper: PMC12865251
